Paper: PMC6370305
Gene lists read by software from the paper's tables and supplementary files (Rummagene). Names were converted to human gene symbols, whatever the organism studied; row order is not kept.

Column: v1.xml-Table_1-Names
Genes (19): ANXA2, CNP, EPB41L3, GNAI1, GNAI3, HMGCR, HSPA8, ITM2B, JOSD1, LMNB1, MERTK, MFAP3, MYBBP1A, NDUFA8, OSTM1, PGAM5, PICALM, PLD1, RFTN1

Column: v1.xml-Table_2-Name
Genes (14): ANXA1, CCT6A, CLTC, EEF1A1, EIF3C, FASN, FDFT1, MCM4, PLEC, PRKDC, RPL19, RPS27A, S100A4, XRCC6
